Paper: PMC13785888
Source: Rummagene, which extracts columns of genes from supplementary tables. Genes are given as human symbols even where the study used another organism, and not in the table's order.

Column: v1.xml-Table_3-Genes
Genes (7): ERN1, DDIT3, ATF4, BCL2, HSPA5, ATF6, EIF2AK3
